Gene lists read by software from the paper's tables and supplementary files (Rummagene). Names were converted to human gene symbols, whatever the organism studied; row order is not kept.

Genes (701): ABCA1 ABCA5 ABCB1 ABCC4 ABHD2 ABI2 ABLIM1 ACE ACMSD ACTC1 ADAM20 ADAM32 ADAMTS5 ADARB2 ADH1C ADIPOQ ADORA2A ADRB2 ADTRP AFF1 AFF3 AFF4 AGO2 AGO3 AGRP AGT AGTPBP1 AICDA AKAP11 ALK AMMECR1 ANGPT2 ANGPTL7 ANKRD22 ANKRD24 ANKRD34B ANKRD50 ANKRD52 ANO6 ANXA1 AOX1 AP4S1 APCDD1L APOA1 APOF APOH APPL1 AQP3 ARFGEF3 ARHGAP1 ARHGAP28 ARHGAP42 ARHGEF38 ARNT2 ARSI ASXL2 ATP10D ATP11A ATP11C ATP6V0A4 ATP9A AVPR2 BARX1 BCAN BCL9L BCR BICDL1 BICRAL BLTP3A BMPR1B BPIFB2 BRWD3 BTBD7 C18orf63 C1QB C1QC C1QL2 C1QTNF5 C3orf18 C4A C7 C8G CACNA1H CACNG3 CALB1 CAPN5 CARF CARTPT CASKIN2 CASP14 CASZ1 CAV3 CBL CBX6 CBX7 CCDC186 CCDC50 CCDC71 CCDC85C CCL4 CCN3 CCNF CD164L2 CD36 CD40LG CD5 CD74 CDCA3 CDH7 CDHR1 CDYL2 CEND1 CEP350 CEP85L CETP CFTR CHRM3 CHRM5 CHRNA10 CIDEC CIPC CISH CKS1B CLBA1 CLCN3 CLEC19A CLEC3A CLIC5 CLOCK CLTA CLVS2 CMTM4 CNDP1 CNTN6 CNTNAP5 CPA6 CPEB4 CPLX1 CPXM1 CRABP2 CRACD CRAMP1 CREB3L2 CREB3L3 CRHR2 CRIP1 CSMD1 CSMD2 CSRNP1 CSRP1 CST7 CTAGE1 CTHRC1 CTNNA3 CTSK CX3CL1 CYP2C18 CYP3A4 CYP7B1 CYTL1 DAAM2 DACT2 DAPK2 DCP1A DCP2 DDAH1 DENND1B DENND4A DGKD DGKE DGKH DGKQ DHDH DHX29 DIAPH2 DICER1 DIP2B DIRAS2 DMXL1 DNA2 DNAH8 DOCK5 DRC11 DRD3 DTHD1 DTX1 DUSP4 DZIP1L ECRG4 EFNA2 ELAVL2 ELFN1 ELK4 ELL2 ELOVL3 EML5 EML6 ERBB4 ERC1 ERMN ESR1 ESRRG ETNK1 EXOC6B F13A1 FAM110C FAM169A FAM181B FAM199X FAM219A FAM53B FAT3 FAXC FBLN7 FBXL22 FDPS FER1L6 FGA FGF14 FIBIN FJX1 FKBP1B FLNA FLRT2 FMOD FOSL2 FOXD1 FOXG1 FOXS1 FREM2 FRMD4A FRS2 FTO FXYD6 GAB2 GABRA5 GABRG1 GABRR2 GAD2 GAN GAREM1 GAREM2 GATM GCM2 GDA GDAP1 GFAP GFOD1 GFRA3 GHRHR GHSR GIPC3 GLIS3 GMNC GNA12 GNA13 GNB4 GPATCH2L GPR39 GPR63 GPR68 GPRIN3 GPSM1 GREB1L GRIK3 GRIP2 GRM8 HAGHL HAS2 HECA HELZ2 HHATL HHIP HIF3A HIPK1 HIVEP3 HNF4A HOMER1 HPCA HSF4 HSPA5 HSPB2 HTR7 ID4 IFFO2 IFI30 IFNW1 IGDCC4 IGFBP2 IGFBP4 IGSF9B IKZF2 IL12RB2 IL13RA2 INO80D INPP4B INSR IQSEC1 IRAG2 ISLR2 ISOC2 ITGBL1 ITPKA ITPKB ITPRIP JCHAIN JMY KAT6A KBTBD11 KBTBD3 KCNB2 KCNC4 KCNE3 KCNG1 KCNG3 KCNG4 KCNMB1 KCNQ5 KCNS1 KCNT1 KCNV1 KCTD12 KCTD4 KIF13B KIF1B KIF26B KLF12 KLF7 KY LAG3 LANCL3 LARP1 LBH LBX2 LCT LEPR LETMD1 LGI3 LGR5 LIFR LIN54 LPGAT1 LPIN1 LPL LRP1B LRP2 LRP6 LRRC58 LRRTM3 LRTOMT LSM11 LYPD6 LYPD6B LZTS3 MAEL MAN1A1 MAP3K13 MAP3K9 MAPK9 MAST2 MBOAT2 MBP MCHR2 MCTP2 MDM4 MEGF9 METTL24 MGA MGAT5 MIDEAS MIOX MLXIP MOB3B MOK MOSMO MRTFA MSTN MYLK4 MYO3A MYOT NBEAL1 NCAN NCOA2 NCOA3 NDP NECTIN4 NEURL1B NF1 NFAT5 NFATC2 NFATC3 NHLRC2 NINJ2 NKX2-1 NMS NOX3 NPM3 NR3C1 NR5A2 NRAP NRIP1 NRP1 NRXN3 NTN1 NTS NUAK1 NYAP2 OLFML3 OLIG2 OPRM1 OSR1 OTP PAG1 PAK3 PANK3 PAPLN PAPPA PAPPA2 PAQR9 PARD6A PARVA PCDH17 PCGF5 PCNX2 PDE1C PDE7B PDGFRB PDXK PEAK1 PEX5L PGCKA1 PHC3 PHIP PIGV PKD1 PLAGL2 PLCG2 PLD1 PLD4 PLEKHH1 PLEKHM3 PLLP PLP1 PMP22 PNPLA2 POMT2 POSTN POU3F1 POU4F3 PPIC PPIL6 PPL PPM1E PPM1F PPM1H PPM1K PPP1R16B PRIMA1 PRKAA2 PRLR PROX1 PRR14L PRRC2B PRRX1 PRUNE2 PSCA PSKH1 PTAR1 PTGES PTGFRN PTH2R PTPN14 PTPN21 PTPRB PTPRQ PTPRT PTX3 PXDN R3HDML RAB11FIP4 RAB3C RALGAPB RAPGEF2 RASAL2 RASGEF1C RASGRF2 RBM15 RBM33 RBM47 RC3H1 RC3H2 RCBTB2 RCOR1 RFX3 RFX7 RGS16 RGS20 RGS6 RGS8 RGS9 RHO RICTOR RIMS4 RNASE6 RNF144A RNF150 RNF169 ROBO2 RORA RORB RPS6KA3 RPS6KA6 RTN4R RUBCN RYR2 SACK1B SALL3 SAMD12 SASH1 SCD SCT SDC3 SDR42E2 SEC14L5 SEMA3G SESN1 SESN3 SFT2D2 SGSM1 SH3BGRL2 SH3PXD2A SHISA6 SHOC1 SKI SLC12A1 SLC13A3 SLC18A2 SLC22A15 SLC22A16 SLC22A3 SLC22A5 SLC23A2 SLC24A1 SLC25A47 SLC26A1 SLC30A10 SLC32A1 SLC35F1 SLC36A4 SLC38A1 SLC39A10 SLC39A6 SLC44A5 SLC45A4 SLC47A2 SLC4A10 SLC4A7 SLC5A11 SLC5A5 SLC6A13 SLC6A2 SLC6A6 SLC7A11 SLCO1A2 SLCO1C1 SLITRK4 SLK SLN SMOC2 SMPD3 SMURF2 SNRNP200 SOAT1 SOCS3 SORCS2 SOWAHC SOX1 SOX10 SOX21 SOX6 SPAG17 SPCS2 SPECC1L SPEF2 SPOCK1 SPON2 SPOPL SPRY3 SST SSTR1 SSTR4 ST8SIA6 STAM STARD13 STC2 STEAP2 STEAP4 STK31 STOX2 STRIP2 SULF1 SUPT7L SUSD3 SV2C SVEP1 SYK SYNE3 SYNGR1 SYT14 SYTL1 TACR1 TAFA1 TAGLN TANC2 TARP TBC1D13 TBC1D2B TC2N TCF15 TEAD1 TENM1 TESK2 TFEC THPO THRB THSD1 THSD4 THY1 TMC1 TMEM158 TMEM164 TMEM169 TMEM174 TMEM255A TMEM86A TMSB15B TNFRSF13B TNFRSF6B TNKS TNMD TNR TOGARAM2 TRADD TRAPPC3L TRAPPC9 TRH TRIM2 TRIM55 TRPC5 TRPC7 TRPM3 TRPS1 TRPV1 TSPAN2 TSTD2 TTBK1 TTBK2 TTC28 TTC39B TTPA TTR TTYH3 TUBA1A TWIST2 UBASH3B UBE2C UBXN7 ULK1 UNC119 UNC5D USF3 USP13 USP24 USP53 VANGL1 VASH1 VAT1 VEGFD VIP VWA3A WFIKKN2 WIF1 XPNPEP2 ZBTB37 ZBTB44 ZBTB5 ZBTB7C ZC2HC1B ZC3H12C ZCCHC14 ZDHHC14 ZDHHC15 ZDHHC8 ZHX1 ZHX3 ZMAT3 ZNF366 ZNF512 ZNF618 ZNF804B ZRANB3
Column: 12864_2023_9895_MOESM2_ESM.xlsx-DEGs_in_pituitary-Unnamed_1
Caption: 316 upregulated genes and 855 downregulated genes in the HY samples (Fig. 3B, Table **S2**)  Additional file 2: Table S2. DEGs in pituitary

Genes (1127): AAK1 AANAT ABCA3 ABHD14B ABHD8 ACHE ACSL4 ACTA2 ADA ADAM11 ADAM12 ADAM19 ADAM23 ADAM33 ADAMTS2 ADAMTS4 ADAMTS5 ADAMTS8 ADARB2 ADCK1 ADCY1 ADCY2 ADD2 ADGRG5 ADGRL3 ADIPOQ ADRA1D ADRA2C ADSS1 AFAP1L1 AGR2 AGT AIF1L AK5 AKAIN1 AKAP6 AKR1B10 ALDH1A3 ALK ALOX5 ALPK1 AMER3 AMIGO2 AMPD3 AMY2A AMZ1 ANK1 ANKDD1B ANKK1 ANKRD2 ANKRD42 ANKRD61 ANO1 ANO3 ANXA11 AP1S3 APBA1 APBB1IP APOA4 APOLD1 AQP4 ARC ARHGAP15 ARHGAP24 ARHGAP25 ARHGAP28 ARHGAP30 ARHGAP45 ARHGEF16 ARHGEF17 ARID5A ARL4C ARPC1B ARPP21 ARRDC2 AS3MT ASB12 ASB9 ASPHD2 ASPNAT ASTN1 ASTN2 ATCAY ATP13A2 ATP2B4 ATP6V0A4 ATP6V1A ATP6V1B2 ATP6V1G3 ATP8A1 ATP8A2 ATP8B3 ATP9A AVPR1A AWAT1 B3GALT1 B3GAT1 B4GALT5 BAALC BACE1 BARHL2 BARX1 BATF3 BCAS1 BCL11B BEST1 BHLHA15 BICD1 BMP15 BMP4 BMPR2 BPNT2 BRINP1 BRINP2 BRINP3 BRSK1 BSN BTBD8 C11orf52 C11orf87 C1QL3 C1QTNF4 C2CD4C C5 C7 C8orf34 CA9 CACHD1 CACNA1H CACNA2D2 CACNG4 CACNG5 CADM1 CADM3 CALCA CALCR CALHM6 CALML4 CALN1 CAMK1G CAMK2A CAMK2D CAMK4 CAPN13 CARTPT CASP7 CAVIN1 CBLN2 CCBE1 CCDC80 CCKAR CCL1 CCL19 CCL4 CCN4 CCR4 CD1B CD3D CD5 CD7 CD86 CD99L2 CDADC1 CDC7 CDH1 CDH13 CDH18 CDH22 CDH6 CDH8 CDH9 CDK1 CDK14 CDK5R1 CDKN2A CDS2 CEBPD CEND1 CENPP CERS6 CETP CFAP97D1 CFD CGA CGN CHAC1 CHADL CHAT CHODL CHRM2 CHRM3 CHRNA2 CHRNA7 CHST11 CHST7 CHTF8 CIMAP3 CIT CLBA1 CLCN3 CLCN4 CLIC2 CLSPN CLSTN2 CLSTN3 CLUL1 CLVS2 CLYBL CNKSR1 CNKSR2 CNP CNR1 CNTF CNTFR CNTN6 CNTNAP1 CNTNAP2 CNTNAP5 COCH COL13A1 COL17A1 COL1A1 COL3A1 COL6A2 COL9A3 CORIN CPLX1 CPLX3 CPM CPNE4 CRACD CREB3L1 CREB3L3 CREG2 CRHR1 CRIP1 CRISPLD2 CRTAC1 CRYAB CRYBA4 CRYGN CSF2RA CST3 CTXN1 CXCR1 CYFIP2 CYP1B1 CYP3A4 CYP4V2 CYSLTR2 CYTIP DAB2 DBNDD2 DCBLD1 DCN DDIT4 DGCR2 DGKB DHH DHX35 DIPK1C DIRAS1 DIRAS2 DLGAP1 DLGAP2 DLGAP3 DNAAF4 DNAJC5 DNER DNM1 DNM3 DPEP2 DPP6 DPYSL2 DRC5 DRD1 DRD2 DRD5 DSEL DSG2 DUSP4 DUSP5 ECEL1 ECHDC3 EDA EDIL3 EFEMP1 EFHD1 EGR4 EIF4E3 ELAVL2 ELF1 ELN ELOVL3 ELOVL6 ELOVL7 EMID1 ENDOD1 ENTPD8 EOMES EPHA4 EPHA5 EPHA7 EPN3 ERC2 ESM1 ESYT3 EVI2A EYA4 F13A1 F2RL1 FABP9 FAIM2 FAM107A FAM110B FAM131A FAM167B FAM169A FAM43B FAP FAS FASLG FAXC FBXL16 FBXL18 FBXL8 FBXO32 FBXO41 FCER1G FER1L6 FES FEV FGF14 FGF20 FGL1 FHIP1A FHL5 FIBCD1 FIBIN FKBP5 FLI1 FNDC5 FOSB FOXD1 FOXG1 FOXI1 FOXP2 FSHB FSHR FSTL5 FTO FYB1 G0S2 GABBR2 GABRA1 GABRA3 GABRB2 GABRG1 GABRQ GABRR1 GABRR2 GAD1 GAD2 GADD45B GALNT10 GALNT13 GALNT17 GALNT9 GALNTL6 GALR1 GATA6 GBX1 GCG GCM2 GDAP1 GDPD1 GDPD4 GDPD5 GEM GFI1 GFPT2 GFRA1 GFRA3 GFRA4 GFRAL GGT7 GHSR GJA4 GJA5 GJB2 GJB6 GJD2 GLDN GLG1 GLP2R GLRA3 GLRB GLT8D2 GNB3 GP1BB GPA33 GPC3 GPNMB GPR12 GPR158 GPR174 GPR20 GPR21 GPR26 GPR34 GPR63 GPR68 GPR75 GPR83 GPX8 GRAMD4 GRAPL GRID2 GRIK1 GRIK3 GRIN1 GRIN2B GRM1 GRM4 GRM5 GRM8 GRP GRTP1 GSG1L2 GUCA1B GZMA H6PD HAPLN2 HAPLN4 HCLS1 HCN1 HCN2 HCRT HEYL HMGCS2 HNMT HOMER1 HOXB2 HS1BP3 HS3ST4 HS3ST6 HSD17B2 HSD17B3 HSPA12A HSPB9 HSPH1 HTR1A HTR2A HTR2B HTR2C IAPP ICOS ICOSLG ID3 IFI30 IFITM10 IFITM5 IGF2 IGFBP5 IGFBP7 IGSF3 IL15 IL17D IL18R1 IL33R IL6 INA INPP4B INPPL1 INSRR INSYN2A IP6K3 IQCJ IQGAP2 IQSEC3 IRF5 ITGA7 ITGB3 ITPKA JCAD KCNA2 KCNA3 KCNA4 KCNAB1 KCNAB2 KCNC1 KCNC2 KCNC4 KCND2 KCND3 KCNE5 KCNF1 KCNG1 KCNG3 KCNG4 KCNH5 KCNH6 KCNH8 KCNIP1 KCNJ3 KCNJ4 KCNJ6 KCNK10 KCNK17 KCNK9 KCNQ3 KCNS2 KCNV1 KIAA1549L KIF11 KIF3C KLF2 KLF5 KLHL1 KLHL3 KLHL35 KLHL4 KLHL6 KMO KPNA1 KPNA7 KRT13 KRT7 KSR2 LAG3 LAMA1 LAMB1 LAMP5 LANCL3 LAPTM4B LARGE1 LAT2 LCP2 LEPR LETM1 LGALS3 LHFPL3 LHX1 LHX3 LHX6 LHX8 LHX9 LINGO1 LINGO2 LINGO3 LMOD1 LNX1 LOXHD1 LPGAT1 LPL LRFN2 LRFN5 LRIT1 LRRC15 LRRC3B LRRC8B LRRN2 LRRN3 LRRTM1 LRRTM2 LRTM2 LRTOMT LSAMP LUM LUZP1 LY86 LY96 LYPD1 LZTS1 MADD MAP1B MAP2 MAP2K7 MAP3K8 MAP4 MAP7D2 MAPK12 MAPK9 MATN4 MBP MC5R MCF2L2 MCPH1 MCTP1 MCUB MDFI MEF2B MEGF11 MEGF9 MEIOB MEOX2 METTL18 METTL25B MFSD6 MGAT4C MGAT4D MGAT5 MGP MICAL2 MIGA1 MINPP1 MIOX MKRN2OS MLPH MME MMP2 MMRN1 MOV10L1 MOXD1 MPC1L MPZL1 MPZL2 MSRB3 MSTN MSX2 MT-ATP6 MT-CO1 MT-CO3 MT-CYB MT-ND3 MT-ND4 MTMR9 MTNR1B MXRA8 MYADML2 MYBPHL MYH11 MYL9 MYO1G MYO5A MYOC MYT1L NAPB NBEA NCAM2 NCAN NCS1 NDST1 NDST3 NDST4 NDUFAF2 NEFH NEFL NEFM NEGR1 NELL1 NELL2 NEU2 NEU4 NEURL1B NFKBIA NHSL3 NINJ2 NKX3-2 NLGN1 NMBR NMNAT2 NMS NMUR1 NMUR2 NOG NOL4 NOS1 NPPC NPVF NR4A1 NRCAM NRG2 NRN1 NRP2 NRXN3 NSF NT5M NTF3 NTNG1 NTNG2 NTRK2 NTSR1 NUAK1 NUAK2 NUDT13 NUDT5 NXPH1 NXPH2 NXPH3 NXPH4 NYAP2 OGDHL OLFML1 OLFML2A ONECUT3 OPCML OPN4 OPRD1 OPRM1 OSER1 OTOF OTOL1 OTP OTULIN P2RX1 P2RX2 P4HA2 PADI2 PADI3 PAK5 PAPPA PAPPA2 PAQR9 PARD6A PATJ PCDH10 PCDH17 PCDH19 PCDH7 PCDHA4 PCDHAC1 PCSK1 PCSK2 PCSK5 PDE12 PDE1B PDE5A PDE6B PDK4 PDLIM5 PDXP PENK PEX5L PFKFB3 PGGHG PGM2L1 PHYHIP PIANP PIPOX PITX1 PKP2 PKP4 PLAC9 PLBD1 PLCB1 PLCH1 PLCXD2 PLCXD3 PLEKHA7 PLEKHF2 PLEKHG7 PLK1 PLK3 PLLP PLPP4 PLPPR4 PLXNA1 PLXNA4 PLXNB2 PNMT PNOC PODN PORCN PPEF1 PPFIA4 PPFIBP2 PPM1E PPM1H PRDM8 PRKAG3 PRKCB PRKCE PROK1 PROM2 PRRX1 PRSS12 PRSS35 PRUNE2 PRXL2C PSTPIP2 PTCHD4 PTGDS PTGFR PTGS1 PTH2R PTPDC1 PTPN5 PTPRM PTPRN PTPRN2 PTPRO PTPRT QSOX2 RAB19 RAB20 RAB26 RAB3A RAB3C RAB40C RALYL RAP2A RASGRF1 RASSF10 RBFOX1 RDM1 RERG RFLNA RFX6 RGMA RGMB RGS1 RGS18 RGS20 RGS4 RGS7BP RGS8 RGS9BP RHBDL3 RHO RHOBTB2 RHOC RHOJ RIC3 RILPL1 RIMKLB RIMS2 RIMS4 RNF208 ROBO2 RORB RPL29 RPL3L RPP25 RPS12 RPS16 RPS19 RPS28 RPS6KL1 RRH RSPO2 RSPO3 RUNX3 RXFP1 RYR2 S100A1 S100A10 S100A11 S100A13 S100A16 S100A6 S100B SBSPON SCARA5 SCG2 SCIN SCN2B SCN3A SCN5A SCRG1 SCRT2 SCTR SCUBE3 SDC3 SEC16B SEMA3A SEMA3B SEMA3C SEMA3E SEMA5A SEPTIN3 SERPINB11 SESN1 SEZ6 SGIP1 SGMS2 SGPP1 SHANK2 SHISA6 SHISA9 SHISAL1 SHOX SHOX2 SIM1 SIM2 SIX2 SIX4 SLC10A4 SLC12A5 SLC13A1 SLC13A3 SLC13A4 SLC13A5 SLC16A12 SLC16A14 SLC16A6 SLC17A6 SLC18A3 SLC22A16 SLC22A23 SLC22A3 SLC22A7 SLC23A2 SLC24A4 SLC25A10 SLC26A5 SLC26A6 SLC26A7 SLC27A4 SLC2A10 SLC2A11 SLC2A13 SLC2A9 SLC30A8 SLC35B4 SLC35D3 SLC35E4 SLC35F1 SLC35F3 SLC39A8 SLC45A4 SLC46A3 SLC47A1 SLC4A10 SLC4A8 SLC5A7 SLC6A11 SLC6A12 SLC6A15 SLC6A17 SLC6A2 SLC7A14 SLC7A4 SLC7A5 SLC8A1 SLC8A2 SLC9A7 SLCO1A2 SLCO1B3 SLCO2A1 SLITRK1 SLITRK6 SMCO3 SMIM18 SMIM5 SMIM8 SMOC1 SMPD3 SNAP47 SNAP91 SNPH SNTG1 SNX22 SOCS3 SORCS3 SOWAHC SPCS2 SPHKAP SPI1 SPIRE2 SPNS2 SPOCK1 SPON2 SPRY3 SPRY4 SPTAN1 SRCIN1 SRL SRRM3 SSC4D SSTR1 SSTR2 SSTR3 SSTR4 ST6GAL2 ST6GALNAC4 ST6GALNAC5 ST8SIA2 ST8SIA6 STAC STARD5 STEAP2 STK32B STMN2 STMN3 STOM STX1A STXBP1 SUCNR1 SULF1 SV2A SV2B SV2C SYN3 SYNDIG1L SYNGR1 SYNGR3 SYP SYT1 SYT13 SYT2 SYT4 SYT7 SYT9 TACSTD2 TAFA1 TAFA2 TAFA3 TAMALIN TAT TBC1D30 TBC1D9 TBR1 TBX18 TBX22 TCEA3 TDRD1 TEAD3 TENM1 TENM4 TERB1 TEX12 TFAP2B TFPI2 TGM2 TH THEMIS2 TIE1 TIFA TINAG TIPARP TIPE3 TM6SF2 TMC1 TMC3 TMC7 TMCC2 TMEFF2 TMEM108 TMEM132E TMEM140 TMEM163 TMEM179 TMEM196 TMEM240 TMEM63A TNFAIP8 TNFRSF11B TNFSF13B TNIP2 TNKS TNMD TNN TNNT2 TOMM70 TOX TPBG TPD52L1 TPH2 TRABD2B TRAK2 TRAPPC9 TRARG1 TRH TRHDE TRHR TRIL TRIM55 TRIM63 TRPA1 TRPC3 TRPC4 TRPC5 TRPM1 TRPM2 TSC22D4 TSHB TTC6 TTLL1 TTLL9 TTR TUBA1A TUBD1 TULP1 TWIST1 TXNIP UBASH3B UBE2O UNC119 UNC13B UNC45B UNC5C UNC80 UNC93A VAMP1 VASN VAT1L VEGFD VIPR1 VIPR2 VIT VSTM2A VSX1 WDR7 WFIKKN2 WHRN WNT16 WNT2 WNT2B WNT3 WNT7A WNT8B WSCD2 WT1 XK XKR7 YBEY YWHAG ZAP70 ZC3H12D ZDHHC22 ZEB2 ZFPM2 ZNF750 ZNF804A ZP1 ZP3
Column: 12864_2023_9895_MOESM1_ESM.xlsx-DEGs_in_hypothalamus-Unnamed_1
Caption: 977 upregulated genes and 840 downregulated genes in the HY samples (Fig. 3A, Table **S1**)  Additional file 1: Table S1. DEGs in hypothalamus

Genes (14): AGT CARTPT CNTN6 CPLX1 CREB3L3 GAD2 GPR68 KCNC4 KCNV1 NMS OTP SSTR4 TAFA1 TUBA1A
Column: 12864_2023_Article_9895.nxml--Category
Caption: (Fig. 5B), including 19 DEGs upregulated in both tissues of the HY group (Table **4**)  DEGs upregulated in both hypothalamus and pituitary of high-yielding individualsSLC22A3PTH2RWFIKKN2GCM2F13A1LRTOMTELOVL3

Genes (15): ADIPOQ ARHGAP28 ATP6V0A4 C7 KCNG4 LAG3 LEPR MIOX NCAN PARD6A RHO SESN1 SOCS3 SPCS2 TMC1
Column: 12864_2023_Article_9895.nxml--Upregulated

Genes (7): ELOVL3 F13A1 GCM2 LRTOMT PTH2R SLC22A3 WFIKKN2
Column: 12864_2023_Article_9895.nxml--Downregulated

Paper: PMC10734086
